Paper: PMC13781367
Source: Rummagene, which extracts columns of genes from supplementary tables. Genes are given as human symbols even where the study used another organism, and not in the table's order.

Column: pone.0363227.s004.docx-0-Study_ID
Genes (5): RPS21, RPS24, HTR1E, RPS19, FAU
